Paper: PMC4482623 (part 19 of 41)
Source: Rummagene, which extracts columns of genes from supplementary tables. Genes are given as human symbols even where the study used another organism, and not in the table's order.

Column: pone.0130743.s007.xls-Top_1-The_true_essential_proteins_in_the_top_1_of_proteins_ranked_by_LSED-XC_methods_and_XC_methods_in_Homo_sapiens
Caption: percentages of proteins ranked by LSED-XC methods and XC methods in Homo sapiens, see **S3 Table**  The true essential proteins in the top percentages of proteins ranked by LSED-XC methods and XC methods in Homo sapiens.(XLS)  Click here for additional data file
Genes (162): ACTB AKT1 AR ARRB1 ARRB2 ATXN1 BARD1 BMI1 BRCA1 BTRC CALM1 CAND1 CBX5 CDK1 CDK2 CDK4 CDK9 CDKN1A COPS5 COPS6 CREBBP CSNK1E CSNK2A1 CSNK2A2 CSNK2B CTNNB1 CUL1 CUL2 CUL3 CUL4B CUL5 DDB1 DDX5 DHX9 EED EEF1A1 EGFR EIF2AK2 EIF4A3 ELAVL1 EP300 ESR1 EWSR1 EZH2 GSK3B H2AX H3-4 H3C1 H4C1 HDAC1 HDAC2 HDAC3 HDAC4 HDAC5 HDAC6 HDGF HECW2 HNRNPA1 HNRNPH1 HNRNPK HNRNPM HNRNPU HSPA1A HSPA4 HSPA5 HSPA8 IKBKG ILF3 JUN KAT2B KAT5 KDM1A LMNA MAGOH MAPK1 MAPK14 MDC1 MDM2 MMS19 MYC NCOR1 NEDD4 NEDD8 NOTCH1 NPM1 NR3C1 NRF1 NSD2 NUCLEOLIN PARP1 PAXIP1 PCNA PIN1 PML POLR2A PPP1CA PPP1CC PRKAA1 PRKDC PRKN PSMA3 PSMC5 PSMD4 RAD21 RAD23B RB1 RBBP4 RELA RNF2 RUVBL1 RUVBL2 SF3A1 SF3A2 SIN3A SIRT1 SIRT7 SMAD2 SMAD3 SMAD4 SMARCA4 SMARCAD1 SMN1 SMURF1 SNCA SNU13 SOX2 SP1 SQSTM1 SRC SRPK1 SRPK2 SRRM1 SRRM2 SRSF1 STUB1 SUMO1 SUMO2 SUZ12 TARDBP TBP TERF1 TERF2 TOP1 TP53 TRAF6 TRIM28 UBC UBD UBE2D1 UBE2D2 UBE2I UBQLN1 UCHL5 USP7 VCP VHL XPO1 XRCC5 XRCC6 YBX1 YWHAB YWHAZ

Column: pone.0130743.s007.xls-Top_1-Unnamed_1
Genes (162): AR ATF2 ATM ATXN1 BARD1 BMI1 BRCA1 CAND1 CBX5 CDC5L CDK6 CDK9 CEBPB CHD3 COPS5 COPS6 CREBBP CUL3 CUL4B DDB1 DDX17 DDX3X DDX5 DHX15 DHX9 E2F1 EED EFTUD2 EGFR EP300 EPAS1 ESR1 EWSR1 EZH2 FBL FBXO25 FUS GRK5 H2AC20 H2AX H2BC21 H3-4 H3C1 H4C1 HDAC11 HDAC2 HDAC3 HDAC7 HDGF HECW2 HNRNPA1 HNRNPA2B1 HNRNPC HNRNPF HNRNPH1 HNRNPK HNRNPM HNRNPR HNRNPU HSPA4 HSPA5 HSPA9 ILF2 ILF3 KAT2A KAT2B KDM1A KPNA2 KPNB1 LMNA MDC1 MED1 MMS19 MYC NCOA3 NCOR1 NCOR2 NEDD8 NONO NOP56 NR3C1 NRF1 NSD2 NUB1 NUCLEOLIN PARP1 PAXIP1 PCNA PIAS1 PIN1 POLR2A PPARG PRKDC PRMT1 PRMT5 PRPF19 PRPF40A PRPF8 RACK1 RAD23A RAD23B RARA RB1 RBBP4 RBBP7 RBM39 RNF2 RNPS1 RPA1 RUVBL1 RUVBL2 RXRA SF3A1 SF3A2 SF3B1 SF3B3 SFPQ SIN3A SIRT1 SIRT7 SMAD1 SMARCA2 SMARCA4 SMARCAD1 SMARCB1 SMARCC1 SMARCC2 SNRNP200 SNRPD1 SNU13 SNW1 SP1 SRPK1 SRPK2 SRRM1 SRRM2 SRSF1 SUMO1 SUMO2 SUMO3 SUV39H1 SUZ12 SYNCRIP TADA2A TARDBP TBP TCF3 TERF1 TERF2 TOP1 TP53BP1 TRIM28 U2AF1 U2AF2 UBD UBE2I UBQLN1 WDR5 XRCC5 XRCC6 YBX1 YY1

Column: pone.0130743.s007.xls-Top_1-Unnamed_2
Genes (162): APP BARD1 BMI1 BTRC CAND1 CBL CDC5L CDK9 CDKN1A COPS5 COPS6 CREBBP CRK CUL4B DDB1 DDX17 DDX3X DDX5 DHX15 EED EFTUD2 ELAVL1 EP300 ERBB3 EZH2 FBL FUS H2AX H3C1 HDAC1 HDAC2 HIF1A HNRNPA0 HNRNPA2B1 HNRNPA3 HNRNPC HNRNPD HNRNPF HNRNPM HNRNPR HNRNPU HSP90AA1 HSPA4 ILF2 ITGA4 JUN KAT5 KDM1A KPNB1 MDC1 MRPL58 MYBBP1A NCOR1 NEDD8 NONO NOP56 NPM1 NR3C1 NRF1 NSD2 NUCLEOLIN PARP1 PHKG2 PIK3R1 PLCG1 POLR2A PPP1CA PRKAA1 PRKDC PRMT1 PRPF19 PRPF40A PRPF8 PTBP1 RAD23B RBBP4 RBM14 RELA RNF2 RNPS1 RPL10A RPL12 RPL13 RPL14 RPL15 RPL17 RPL18 RPL18A RPL19 RPL21 RPL22 RPL24 RPL31 RPL37A RPL6 RPL7 RPL7A RPL8 RPS11 RPS12 RPS15A RPS16 RPS17 RPS20 RPS21 RPS23 RPS26 RPS28 RPS3 RPS4X RPS5 RPS8 RPSA RUVBL2 SF3A1 SF3A2 SF3B1 SF3B3 SFPQ SHC1 SIN3A SIRT1 SIRT7 SKP1 SMAD2 SMARCA4 SMARCAD1 SMARCC1 SMN1 SNRNP200 SNRNP70 SNRPD1 SNRPD2 SNU13 SNW1 SOX2 SP1 SRPK1 SRRM1 SRRM2 SRSF1 SRSF3 SUMO1 SUMO2 SUZ12 SYK TARDBP TOP1 TRIM28 U2AF1 U2AF2 UBD UBE2I UBL4A USP7 VAV1 VCAM1 VCP XRCC5 XRCC6 YWHAZ YY1

Column: pone.0130743.s007.xls-Top_1-Unnamed_3
Genes (162): ACTB AR ARRB2 BARD1 BMI1 BRCA1 CAND1 CDC5L CDK2 CDK9 COPS5 COPS6 CREBBP CSNK1A1 CSNK1E CSNK2A1 CSNK2A2 CTNNB1 CUL1 CUL2 CUL3 CUL4B CUL5 DDX17 DDX3X DDX5 DHX15 DHX9 EED EEF1A1 EFTUD2 EGFR EIF2AK2 EIF4A3 ELAVL1 EP300 ESR1 EWSR1 EZH2 FBL GSK3B H2AX H4C1 HDAC1 HDAC2 HDAC3 HDAC5 HDGF HNRNPA0 HNRNPA1 HNRNPA2B1 HNRNPC HNRNPD HNRNPF HNRNPH1 HNRNPK HNRNPM HNRNPR HNRNPU HSPA1A HSPA4 HSPA5 HSPA8 HSPA9 ILF2 ILF3 JUN KDM1A LMNA MAGOH MDC1 MDM2 MYC NEDD8 NONO NOP56 NPM1 NRF1 NSD2 NUCLEOLIN PABPC1 PAN2 PARP1 PCNA PML POLR2A PPP1CA PRKAA1 PRKDC PRKN PRPF8 PSMA3 PSMD4 RAD21 RAD23B RB1 RBBP4 RBM14 RBM39 RELA RNF2 RNPS1 RPL11 RPL23 RPL23A RPL4 RPL5 RPS13 RPS14 RPS2 RPS24 RPS25 RPS3 RPS3A RPS6 RPS6KA1 RPS7 RUVBL1 RUVBL2 SF3A1 SF3A2 SF3B1 SF3B3 SFPQ SIN3A SIRT1 SIRT7 SMAD2 SMAD3 SMARCA4 SMURF1 SNRNP200 SNRNP70 SNRPD1 SNU13 SP1 SQSTM1 SRRM1 SRRM2 SRSF1 SUMO1 SUMO2 SUZ12 SYNCRIP TARDBP TOP1 TP53 TRIM28 TUBB U2AF2 UBC UBD UBE2I UBQLN1 USP7 VCP VHL XRCC5 XRCC6 YBX1 YWHAZ YY1

Column: pone.0130743.s007.xls-Top_1-Unnamed_4
Genes (162): ADRB2 AKT1 AP2M1 APP AR ARRB1 ATM ATP4A ATXN1 BAG3 BARD1 BMI1 BRCA1 CALM1 CAND1 CAV1 CBL CBX5 CCDC85B CDC5L CDK2 CDK4 CDK6 CDK9 CDKN1A CFTR COPS5 COPS6 CREB1 CREBBP CRYAB CSNK1E CSNK2A1 CSNK2A2 CTBP1 CTNNB1 CUL1 CUL3 CUL5 DDB1 DDIT3 DLG4 EED EEF1A1 EGFR ELAVL1 EP300 ESR1 EWSR1 EZH2 FLNA FYN GRB2 H2AX H3C1 HDAC1 HDAC2 HDAC3 HDAC4 HDAC5 HDAC8 HECW2 HMGB1 HNRNPA1 HNRNPU HOXB9 HSP90AA1 HSPA4 HSPA8 HTT IKBKG ILK ITGB1 JUN KAT2B KAT5 KDM1A KDM5B LMNA MAGEA11 MAPK3 MAPK6 MAPK8 MDFI MDM2 MMS19 MRPL58 MYC NCOR1 NEDD4 NEDD4L NEDD8 NPM1 NR3C1 NRF1 PAN2 PARP1 PAX6 PAXIP1 PBX1 PCNA PIK3R1 PIN1 POLR2A POT1 PPP1CA PPP1CC PRKCA PRKDC PRMT1 PRMT5 RAD21 RB1 RELA RNF2 RYK SETDB1 SHC1 SIN3A SIRT1 SIRT7 SMAD1 SMAD2 SMAD4 SMAD9 SMARCA4 SNTA1 SOX2 SP1 SQSTM1 SRC SRPK1 SRPK2 SUMO1 SUMO2 SUV39H1 SUZ12 SYK TBP TCF12 TCF3 TERF1 TERF2 TERF2IP TGFBR1 TJP1 TLE1 TP53 TRAF2 TRAF6 TRIM28 UBC UBD UBE2I USP7 VCP VHL WDR5 XRCC6 YWHAB ZBTB16 ZSCAN1

Column: pone.0130743.s007.xls-Top_1-Unnamed_5
Genes (162): AR ATM BARD1 BCLAF1 BMI1 BRCA1 CAND1 CBX5 CDK9 CEBPB CHD3 CHD4 CIRBP COPS5 CREB1 CREBBP CUL3 CUL4B DDB1 DDIT3 DDX17 DDX3X DDX5 DHX15 DHX9 DNMT1 E2F1 EED EGFR EMD EP300 ESR1 EWSR1 EZH2 FBL FUS GTF2I GTF3C1 H2AX H3-4 H3C1 H4C1 H4C16 HCFC1 HDAC1 HDAC2 HDAC3 HDAC7 HDGF HECW2 HNRNPA0 HNRNPA1 HNRNPA2B1 HNRNPC HNRNPF HNRNPH1 HNRNPK HNRNPM HNRNPR HNRNPU HNRNPUL1 HSF1 HSPA4 HSPA5 HSPA9 ILF3 KAT2A KAT2B KDM1A KDM5B MBD3 MCM2 MDC1 MECP2 MSH2 MTA1 MTA2 MYBBP1A MYC NCOA3 NCOR1 NCOR2 NEDD8 NONO NOP2 NRF1 NUCLEOLIN PARP1 PCBP1 PCNA PELP1 PIAS1 PIAS4 PIN1 POLR2A POU2F1 PRKDC PRPF3 PTBP1 RAD23B RAD50 RARA RB1 RBBP4 RBBP7 RBL2 RBM14 RBM39 RNF2 RPA1 RUNX1 RUNX2 RUVBL1 RUVBL2 RXRA SAFB SAP18 SF3A2 SF3B1 SF3B2 SFPQ SIN3A SIN3B SIRT1 SMARCA2 SMARCA4 SMARCB1 SMARCC1 SMARCC2 SNRNP70 SNW1 SP1 SRPK1 SRRM2 SRSF1 SRSF9 SSB SUMO1 SUMO2 SUPT16H SUV39H1 SUZ12 TARDBP TBP TCF3 TERF1 TERF2 TERF2IP TFAP4 TOP1 TRIM28 U2AF2 UBD UBE2I USF1 VDR WDR5 XRCC5 XRCC6 YBX1 YY1 ZBTB16

Column: pone.0130743.s007.xls-Top_1-Unnamed_6
Genes (162): APP AR BARD1 BMI1 BRCA1 BTRC CAND1 CBX5 CDC5L CDK1 CDK8 CDK9 COPS5 COPS6 CREBBP CSNK2A1 CSNK2A2 CTNNB1 CUL1 CUL2 CUL3 CUL4B CUL5 DDB1 DDX5 DHX9 EED EEF1A1 EIF4A3 ELAVL1 EP300 ESR1 EZH2 FBL GSK3B H2AX H3C1 HDAC1 HDAC2 HDAC3 HDAC4 HDAC5 HDGF HNRNPA1 HNRNPH1 HNRNPK HNRNPM HNRNPR HNRNPU HSP90AA1 HSPA4 HSPA5 HSPA8 ILF2 ILF3 JUN KAT5 KDM1A LMNA MAGOH MAPK1 MDC1 MDM2 MED1 MED10 MED12 MED26 MED29 MYC NCOR1 NCOR2 NEDD8 NOP56 NPM1 NRF1 NUCLEOLIN PARP1 PCNA PML POLR2A PPP1CA PRKDC PRKN PRPF8 PSMA2 PSMA4 PSMA6 PSMC2 PSMC3 PSMC4 PSMC5 PSMC6 PSMD1 PSMD11 PSMD12 PSMD13 PSMD14 PSMD2 PSMD3 PSMD4 PSMD7 PSMD8 RAD21 RAD23A RB1 RBBP4 RBBP7 RBX1 RELA RNF2 RNPS1 RPS16 RPS23 RPS26 RPS4X RPS8 RUVBL1 RUVBL2 RXRA SF3A1 SF3A2 SF3B1 SF3B3 SIN3A SIRT1 SIRT7 SMAD2 SMAD3 SMAD4 SMARCA4 SNRPD1 SNU13 SOX2 SP1 SRPK1 SRPK2 SRRM1 SRRM2 SRSF1 SUMO1 SUMO2 SUZ12 TARDBP TBP TERF1 TERF2 TOP1 TP53 TRIM28 U2AF2 UBC UBD UBE2D1 UBE2I UBQLN1 UCHL5 VCP VHL XRCC5 XRCC6 YBX1 YY1

Column: pone.0130743.s007.xls-Top_1-Unnamed_7
Genes (162): ADRM1 BOP1 BRIX1 BUD23 BYSL CBS CDC40 CDC45 CDC5L CHTF18 CPSF3 CRCP CRNKL1 CSE1L CTR9 CWC15 DARS2 DCAF13 DDX18 DDX56 DKC1 DPH1 EBNA1BP2 EFTUD2 EIF6 ELP3 ELP4 EMG1 ERCC1 ERCC2 ERCC3 ERCC4 ERCC5 FEN1 FTSJ3 GINS1 GINS3 GINS4 GNL2 GRWD1 GTF2B GTF2H3 GTF2H4 GTPBP4 IMP3 IMP4 IPO7 ISY1 KIN KPNB1 KRR1 LIG1 MCM2 MCM3 MCM4 MCM5 MCM6 MCM7 MEMO1 METTL1 MLH1 MRE11 MRPS14 MRTO4 MTREX NAT10 NLE1 NMD3 NOB1 NOL10 NOP10 NOP2 NOP56 NOP58 NSA2 OLA1 PCNA PDXK PELO PES1 PHF5A PLRG1 PNO1 POLA1 POLA2 POLD1 POLD2 POLE POLE2 POLR1A POLR1B POLR1C POLR2A POLR2B POLR2D POLR2E POLR2F POLR2G POLR2H POLR2I POLR2L POLR3A POLR3B POLR3C POLR3F POLR3H PPAN PRIM1 PRIM2 PRPF19 PRPF3 PRPF31 PRPF6 PRPF8 PTPA PUS1 PWP1 PWP2 RACK1 RFC1 RFC2 RFC3 RFC4 RFC5 RNASEH2A RNMT RPA1 RPF2 RRP12 RSL24D1 RUVBL1 RUVBL2 SF3A1 SF3A3 SF3B1 SF3B2 SF3B3 SF3B5 SLU7 SND1 SNRNP200 SNRNP27 SNRPD1 SNRPD2 SNU13 SNW1 SSRP1 SSU72 SUPT16H SUPT5H SUPT6H TP53RK TRMT6 TSR1 TXNL1 TXNL4A UBA3 USP39 WDR3 WDR36 XAB2 ZC3H15

Column: pone.0130743.s007.xls-Top_1-Unnamed_9
Genes (162): AKT1 APP AR ARRB1 ARRB2 ATF2 ATXN1 BAG3 BARD1 BMI1 BRCA1 CALM1 CAND1 CBL CD81 CDK1 CDK2 CDK9 CDKN1A CFTR COPS5 COPS6 CREBBP CSNK1A1 CSNK1E CSNK2A1 CSNK2A2 CSNK2B CTNNB1 CUL1 CUL2 CUL3 CUL4A CUL4B CUL5 DCUN1D1 DCX DHX9 DLG4 EED EEF1A1 EGFR EIF2AK2 EIF4A3 ELAVL1 EP300 ESR1 EWSR1 EZH2 FBXO25 FBXO6 FN1 GRB2 GSK3B H2AX HDAC1 HDAC2 HDAC3 HDAC5 HDAC6 HDGF HECW2 HNRNPA1 HNRNPK HNRNPM HNRNPU HSP90AA1 HSP90AB1 HSPA4 HSPA5 HSPA8 HTT IKBKG ILF2 ILF3 ILK IQCB1 ITGA4 KDM1A LMNA MAPK1 MAPK14 MDM2 MRPL58 MYC NEDD4 NEDD8 NPM1 NRF1 NUCLEOLIN PAN2 PARP1 PAXIP1 PCNA PHKG2 POLR2A POT1 PPP1CA PRKAA1 PRKDC PRKN PSMD4 RAD21 RAD23A RAD23B RB1 RELA RIOK2 RNF2 RPS2 RPS3 RPS6 RPS6KA1 RUVBL2 SH3KBP1 SHC1 SIN3A SIRT1 SIRT7 SMAD2 SMAD3 SMAD4 SMURF1 SNCA SOX2 SP1 SQSTM1 SRC SRPK1 SRPK2 SRRM2 STK24 SUMO1 SUMO2 SUZ12 TARDBP TAT TERF1 TERF2 TP53 TRAF2 TRAF6 TRIM28 UBC UBD UBE2D1 UBE2D2 UBE2I UBL4A UBQLN1 USP7 VCAM1 VCP VHL VIM XRCC6 YBX1 YWHAB YWHAE YWHAG YWHAQ YWHAZ

Column: pone.0130743.s007.xls-Top_1-Unnamed_10
Genes (161): ACTB AKT1 APP AR ARRB1 ARRB2 ATF2 ATXN1 BAG3 BARD1 BMI1 BRCA1 CALM1 CAND1 CBL CD81 CDK1 CDK2 CDK9 CDKN1A CFTR COPS5 COPS6 CREBBP CSNK1A1 CSNK1E CSNK2A1 CSNK2A2 CSNK2B CTNNB1 CUL1 CUL2 CUL3 CUL4A CUL4B CUL5 DCUN1D1 DHX9 DLG4 EED EEF1A1 EGFR EIF2AK2 EIF4A3 ELAVL1 EP300 ESR1 EWSR1 EZH2 FBXO25 FBXO6 FN1 GRB2 GSK3B H2AX HDAC1 HDAC2 HDAC3 HDAC5 HDAC6 HDGF HECW2 HNRNPA1 HNRNPK HNRNPM HNRNPU HSP90AA1 HSP90AB1 HSPA4 HSPA5 HSPA8 HTT IKBKG ILF2 ILF3 ILK IQCB1 ITGA4 KDM1A LMNA MAPK1 MAPK14 MDM2 MRPL58 MYC NEDD4 NEDD8 NPM1 NRF1 NUCLEOLIN PAN2 PARP1 PAXIP1 PCNA PHKG2 POLR2A PPP1CA PRKAA1 PRKDC PRKN PSMD4 RAD21 RAD23B RB1 RELA RIOK2 RNF2 RPS2 RPS3 RPS3A RPS4X RPS6 RPS6KA1 RUVBL2 SH3KBP1 SHC1 SIN3A SIRT1 SIRT7 SMAD2 SMAD3 SMURF1 SNCA SOX2 SP1 SQSTM1 SRC SRPK2 SRRM2 STK24 SUMO1 SUMO2 SUZ12 TARDBP TAT TERF1 TERF2 TP53 TP53RK TRAF2 TRAF6 TRIM28 UBC UBD UBE2D1 UBE2D2 UBE2I UBL4A UBQLN1 USP7 VCAM1 VCP VHL VIM XRCC6 YBX1 YWHAB YWHAE YWHAG YWHAQ YWHAZ

Column: pone.0130743.s007.xls-Top_1-Unnamed_11
Genes (163): ACTB APP ARRB2 BMI1 BRCA1 CALM1 CAND1 CDK2 CDK9 COPS5 COPS6 CSNK1A1 CSNK1E CSNK2A1 CSNK2A2 CUL1 CUL2 CUL3 CUL4A CUL4B CUL5 DCUN1D1 DDX3X DDX5 DHX9 EED EEF1A1 EEF2 EGFR EIF2AK2 EIF4A3 ELAVL1 EP300 ESR1 FBL FBXO6 FN1 GRB2 GSK3B HDAC1 HDAC2 HDAC5 HNRNPA1 HNRNPA2B1 HNRNPH1 HNRNPK HNRNPM HNRNPR HNRNPU HSP90AA1 HSP90AB1 HSPA1A HSPA4 HSPA5 HSPA8 HSPA9 ILF2 ILF3 ILK ITGA4 MDM2 MYC NEDD8 NOP56 NPM1 NRF1 NUCLEOLIN PABPC1 PAN2 PARP1 PHKG2 PRKAA1 PRKDC PRKN PSMD4 QPCT RAD21 RAD23B RIOK2 RNF2 RPL10A RPL11 RPL12 RPL13 RPL14 RPL15 RPL17 RPL18 RPL18A RPL19 RPL21 RPL22 RPL23 RPL23A RPL24 RPL27A RPL3 RPL31 RPL37A RPL4 RPL5 RPL6 RPL7 RPL7A RPL8 RPL9 RPLP0 RPS10 RPS11 RPS13 RPS14 RPS15A RPS16 RPS17 RPS18 RPS19 RPS2 RPS20 RPS23 RPS24 RPS25 RPS26 RPS27A RPS3 RPS3A RPS4X RPS5 RPS6 RPS6KA1 RPS7 RPS8 RPS9 RPSA RUVBL2 SIRT7 SLC25A5 SMURF1 SQSTM1 SRRM2 STK24 SUMO1 SUMO2 SUZ12 SYNCRIP TARDBP TAT TP53 TP53RK TRIM28 TUBB UBC UBD UBL4A UBQLN1 VCAM1 VCP VHL VIM XRCC6 YBX1 YWHAE YWHAQ YWHAZ

Column: pone.0130743.s007.xls-Top_1-Unnamed_12
Genes (163): ACTB APP ARRB2 BMI1 BRCA1 CALM1 CAND1 CDK2 CDK9 COPS5 COPS6 CSNK1A1 CSNK1E CSNK2A1 CSNK2A2 CUL1 CUL2 CUL3 CUL4A CUL4B CUL5 DCUN1D1 DDX3X DDX5 DHX9 EED EEF1A1 EEF2 EGFR EIF2AK2 EIF4A3 ELAVL1 EP300 ERMAP ESR1 FBL FBXO6 FN1 GRB2 GSK3B HDAC1 HDAC2 HDAC5 HNRNPA1 HNRNPA2B1 HNRNPH1 HNRNPK HNRNPM HNRNPR HNRNPU HSP90AA1 HSP90AB1 HSPA1A HSPA4 HSPA5 HSPA8 HSPA9 ILF2 ILF3 ILK ITGA4 MDM2 MYC NEDD8 NOP56 NPM1 NRF1 NUCLEOLIN PABPC1 PAN2 PARP1 PHKG2 PRKAA1 PRKDC PRKN PSMD4 RAD21 RAD23B RIOK2 RNF2 RPL10A RPL11 RPL12 RPL13 RPL14 RPL15 RPL17 RPL18 RPL18A RPL19 RPL21 RPL22 RPL23 RPL23A RPL24 RPL27A RPL3 RPL31 RPL37A RPL4 RPL5 RPL6 RPL7 RPL7A RPL8 RPL9 RPLP0 RPS10 RPS11 RPS13 RPS14 RPS15A RPS16 RPS17 RPS18 RPS19 RPS2 RPS20 RPS23 RPS24 RPS25 RPS26 RPS27A RPS3 RPS3A RPS4X RPS5 RPS6 RPS6KA1 RPS7 RPS8 RPS9 RPSA RUVBL2 SIRT7 SLC25A5 SMURF1 SQSTM1 SRRM2 STK24 SUMO1 SUMO2 SUZ12 SYNCRIP TARDBP TAT TP53 TP53RK TRIM28 TUBB UBC UBD UBL4A UBQLN1 VCAM1 VCP VHL VIM XRCC6 YBX1 YWHAE YWHAQ YWHAZ

Column: pone.0130743.s007.xls-Top_1-Unnamed_13
Genes (162): ACTB AGO2 AKT1 ALB APOA1 APOB APP ARRB1 ARRB2 ATN1 ATXN1 BAG3 BAG6 BMI1 BMPR2 BRCA1 CALM1 CAND1 CASP10 CBX5 CDK1 CDK2 CDK9 CDKN1A CFTR COPS5 COPS6 CREBBP CRYAB CSNK1E CSNK2A1 CSNK2B CTNNB1 CUL1 CUL2 CUL3 CUL4A CUL4B CUL5 DCUN1D1 DLG4 DYNLL1 EED EEF1A1 EGFR ELAVL1 EP300 ESR1 EWSR1 FASLG FBXO6 FN1 GLP1R GRB2 GSK3B HDAC1 HDAC2 HDAC3 HDAC4 HDAC6 HECW2 HOXA1 HSP90AA1 HSPA4 HSPA8 HTT IKBKG ILF3 ILK IQCB1 ITGA4 KAT5 KDM1A KDM5B LNX1 LRRK2 LYN MAPK1 MAPK6 MBP MDFI MDM2 MRPL58 MYC NEDD4 NEDD4L NEDD8 NOTCH1 NPM1 NRF1 PAN2 PAXIP1 PCNA PEX5 PLK1 PLSCR1 POLR2A POT1 PPP1CA PPP1CC PRKACA PRKN PSMD4 PTPN11 RAC1 RAD21 RAD23A RAD23B RELA RNF2 RYK SH3KBP1 SIRT1 SIRT3 SIRT5 SIRT7 SMAD2 SMAD3 SMAD4 SMAD9 SMURF1 SNCA SNTA1 SPP1 SQSTM1 SRC SRPK1 SRPK2 SRRM2 SUMO1 SUMO2 SUV39H1 TARDBP TCF3 TERF1 TERF2 TERF2IP TGFBR1 TK1 TP53 TRAF2 TRAF6 TRIM28 TRIP13 UBC UBD UBE2D1 UBE2I UBE2N UBQLN1 UBQLN4 VCAM1 VCP VHL VIM VKORC1 XRCC6 YWHAB YWHAE YWHAG YWHAQ YWHAZ

Column: pone.0130743.s007.xls-Top_1-Unnamed_14
Genes (162): ACTB AIMP2 AKT1 APP ARRB2 AURKA AURKB BMI1 BRCA1 BTRC CALM1 CAND1 CCT8 CDK1 CDK2 CDK4 CDKN1A CIRBP COPS5 CREBBP CSNK1A1 CSNK1E CSNK2A1 CSNK2B CTNNB1 CUL1 CUL2 CUL3 CUL4B CUL5 DCUN1D1 DDX17 DDX3X DHX9 DYNC1H1 EED EEF1A1 EEF1G EGFR ELAVL1 ENO1 EP300 ESR1 EWSR1 EZH2 FBXO6 FN1 GAPDH GRB2 GSK3B HDAC1 HDAC2 HDAC3 HGS HNRNPA1 HNRNPC HNRNPH1 HNRNPK HNRNPM HNRNPU HSP90AA1 HSP90AB1 HSPA1A HSPA4 HSPA5 HSPA8 HSPA9 HSPD1 JUN KAT5 KPNA2 MCM7 MDM2 MORF4L1 MYBBP1A MYC NEDD8 NONO NPM1 NRF1 NUCLEOLIN PABPC1 PARP1 PCBP1 PCNA PKM PLK1 POLR2A PPIA PPP1CC PPP2R1A PRKDC PRKN PSMA3 PSMD4 PTBP1 PTK2 RAD23B RBBP4 RBX1 RELA RIOK2 RNF2 RNPS1 RPL5 RPS12 RPS14 RPS16 RPS6KB1 RPS9 RUVBL1 RUVBL2 SET SF3B1 SF3B2 SHC1 SMAD3 SMARCA4 SMARCB1 SMARCC1 SMURF1 SNCA SNRNP70 SQSTM1 SRC SRPK1 SRRM2 SRSF1 SRSF3 SRSF9 SSB STK25 STUB1 SUMO1 SUMO2 SYNCRIP TARDBP TCP1 TOP1 TP53 TRAF6 TRIM28 TUBB TUBB4B UBC UBD UBQLN1 USF1 VCAM1 VCP VDAC2 VHL VIM WDR5 XRCC5 XRCC6 YWHAB YWHAE YWHAG YWHAQ YWHAZ YY1

Column: pone.0130743.s007.xls-Top_1-Unnamed_15
Genes (161): APP ARRB2 BAG3 BMI1 BRCA1 CALM1 CAND1 CBL CDK2 CDK9 COPS5 COPS6 CREBBP CSNK1A1 CSNK1E CSNK2A1 CSNK2A2 CTNNB1 CUL1 CUL2 CUL3 CUL4A CUL4B CUL5 DCUN1D1 DHX9 DLG4 EED EEF1A1 EGFR EIF2AK2 EIF4A3 ELAVL1 EP300 ESR1 FBXO6 FN1 GRB2 HDAC1 HDAC2 HDAC3 HDAC5 HNRNPA1 HNRNPM HNRNPU HSP90AA1 HSP90AB1 HSPA4 HSPA5 HSPA8 IKBKG ILF2 ILF3 ILK ITGA4 KDM1A MDM2 MRPL58 MYC NEDD8 NOP56 NPM1 NRF1 PAN2 PCNA POLR2A POT1 PRKN PSMD4 RELA RIOK2 RNF2 RPL10A RPL10L RPL11 RPL12 RPL13 RPL14 RPL15 RPL17 RPL18 RPL18A RPL19 RPL21 RPL22 RPL23 RPL23A RPL24 RPL30 RPL31 RPL37A RPL4 RPL5 RPL6 RPL7 RPL7A RPL8 RPL9 RPLP0 RPS11 RPS12 RPS13 RPS14 RPS15A RPS16 RPS19 RPS2 RPS20 RPS21 RPS23 RPS24 RPS25 RPS26 RPS28 RPS3 RPS3A RPS4X RPS5 RPS6 RPS7 RPS8 RPS9 RPSA SIN3A SIRT7 SMAD2 SMAD3 SMARCA4 SMURF1 SNCA SP1 SQSTM1 SRC SRPK1 SRPK2 STK24 SUMO1 SUMO2 SUZ12 TARDBP TAT TERF1 TERF2 TP53 TRAF2 TRAF6 TRIM28 UBC UBD UBE2I UBL4A UBQLN1 VCAM1 VCP VHL YBX1 YWHAB YWHAE YWHAG YWHAQ YWHAZ

Column: pone.0130743.s007.xls-Top_1-Unnamed_16
Genes (160): ATP5F1B ATP6V1D BOP1 BRIX1 CCT2 CCT3 CCT4 CCT5 COX15 CRNKL1 CTU1 CWC15 DARS1 DKC1 EEF2 EIF2A EIF2S1 EIF3B EIF3C EIF3D EIF6 ELP3 ERCC3 FARSB FEN1 GPD2 GPI GPN1 HARS1 HSPD1 IARS1 ITPA KARS1 LARS1 METTL1 MRPL3 NEMF NOP56 NOP58 OLA1 PIGK PLPBP PNO1 POLD1 POLR1C POLR2A POLR2B POLR2E POLR2F POLR2G POLR2H POLR3A POLR3B POLR3H PRIM1 PRIM2 PRPF8 PSMA1 PSMA2 PSMA3 PSMA4 PSMA5 PSMA6 PSMB1 PSMB2 PSMB3 PSMB4 PSMC1 PSMC2 PSMC3 PSMC4 PSMC5 PSMC6 PSMD1 PSMD11 PSMD12 PSMD13 PSMD14 PSMD2 PSMD3 PSMD6 PSMD7 PSMD8 PTRH2 RFC2 RFC3 RFC5 RIOK2 RNASEH2A RPL10 RPL10A RPL11 RPL12 RPL13 RPL13A RPL14 RPL15 RPL17 RPL18 RPL18A RPL19 RPL21 RPL23 RPL23A RPL24 RPL27 RPL27A RPL3 RPL30 RPL31 RPL32 RPL35 RPL36 RPL38 RPL4 RPL5 RPL6 RPL7A RPL8 RPL9 RPLP0 RPLP1 RPLP2 RPS11 RPS12 RPS13 RPS14 RPS15 RPS15A RPS16 RPS17 RPS18 RPS19 RPS2 RPS20 RPS21 RPS23 RPS24 RPS25 RPS26 RPS27A RPS28 RPS29 RPS3 RPS3A RPS5 RPS6 RPS7 RPS8 RPS9 RPSA RRM1 SDHA SNU13 SOD2 SRP54 TP53RK TPI1 TSR1 TUFM

Column: pone.0130743.s007.xls-Top_5-The_true_essential_proteins_in_the_top_5_of_proteins_ranked_by_LSED-XC_methods_and_XC_methods_in_Homo_sapiens
Genes (811): ACIN1 ACTB ACTL6A ACTN1 ACTN4 ADRB2 AICDA AIFM1 AIMP2 AIRE AKT1 ALYREF ANAPC1 ANAPC2 ANAPC4 ANAPC5 ANAPC7 ANXA7 APBB1 APC APEX1 AR ARID1A ARNT ARRB1 ARRB2 ASH2L ATF2 ATF3 ATF4 ATM ATN1 ATR ATXN1 ATXN3 ATXN7 AURKA AURKB AXIN1 BAG3 BANF1 BARD1 BAZ1B BCAS2 BCL2 BCL2L1 BCL3 BCL6 BIRC2 BIRC3 BLM BMI1 BRCA1 BRCA2 BTRC BUB1B C1QBP CAD CALCOCO2 CALM1 CAMK1 CAND1 CARM1 CASP3 CASP8 CAV1 CBL CBX1 CBX2 CBX3 CBX4 CBX5 CBX6 CBX8 CCAR2 CCDC85B CCNA1 CCNA2 CCNB1 CCND1 CCNE1 CCNT1 CCT2 CCT4 CCT5 CD2BP2 CDC16 CDC20 CDC23 CDC25A CDC27 CDC34 CDC5L CDC73 CDK1 CDK2 CDK4 CDK6 CDK7 CDK8 CDK9 CDKN1A CDKN1B CDKN2A CDT1 CEBPB CENPA CFL1 CFTR CHAF1A CHD3 CHD4 CHEK1 CHEK2 CHUK CIRBP CLNS1A CLU CNBP COIL COP1 COPS2 COPS3 COPS4 COPS5 COPS6 CPSF1 CPSF6 CREB1 CREBBP CSE1L CSNK1E CSNK2A1 CSNK2A2 CSNK2B CTBP1 CTBP2 CTCF CTDP1 CTNNB1 CUL1 CUL2 CUL3 CUL4B CUL5 DAXX DAZAP2 DCAF1 DDB1 DDB2 DDIT3 DDX1 DDX17 DDX20 DDX21 DDX3X DDX5 DEK DHX15 DHX9 DNMT1 DNMT3A DNMT3B DVL2 DYNLL1 E2F1 E2F4 ECPAS ECT2 EED EEF1A1 EEF1D EEF1G EEF2K EFTUD2 EGFR EHMT2 EIF2AK2 EIF3E EIF4A3 EIF6 ELAVL1 ELOB ELOC ELP1 EMD ENO1 EP300 EPAS1 ERCC6 ESR1 ESR2 ESRRA EWSR1 EZH2 FAF1 FANCA FANCD2 FBL FBXO25 FBXW11 FBXW7 FHL2 FLNA FOS FUS FZR1 G3BP1 GADD45A GAPDH GATA1 GEMIN4 GNL3 GRB2 GRK5 GSK3B GTF2B GTF2F1 GTF2H1 GTF2I GTF3C1 H1-1 H1-10 H1-2 H2AC20 H2AX H2AZ1 H2BC21 H3-3A H3-4 H3C1 H3C14 H4C1 H4C16 HCFC1 HDAC1 HDAC11 HDAC2 HDAC3 HDAC4 HDAC5 HDAC6 HDAC7 HDAC8 HDAC9 HDGF HECW2 HIF1A HIPK2 HMGA1 HMGB1 HNF4A HNRNPA0 HNRNPA1 HNRNPA2B1 HNRNPA3 HNRNPAB HNRNPC HNRNPD HNRNPDL HNRNPF HNRNPH1 HNRNPH2 HNRNPH3 HNRNPK HNRNPL HNRNPM HNRNPR HNRNPU HNRNPUL1 HSF1 HSP90AA1 HSP90AB1 HSPA1A HSPA1B HSPA4 HSPA5 HSPA8 HSPA9 HSPB1 HTT HUWE1 IGF2BP3 IK IKBKB IKBKG ILF2 ILF3 ILK ING1 IQGAP1 ISG15 ITCH ITGA4 JAK1 JUN JUP KAT2A KAT2B KAT5 KDM1A KDM5B KEAP1 KHDRBS1 KHDRBS2 KHSRP KMT2A KPNA1 KPNA2 KPNB1 KRT18 LATS2 LIG4 LMNA LMNB1 LUC7L2 LYAR LYN MAD2L1 MAGEA11 MAGOH MAP3K7 MAPK1 MAPK14 MAPK3 MAPK6 MAPK8 MAPK9 MAPT MATR3 MAX MBD3 MCM2 MCM3 MCM4 MCM6 MCM7 MCRS1 MDC1 MDFI MDM2 MDM4 MECP2 MED1 MED10 MED12 MED14 MED15 MED16 MED17 MED19 MED21 MED23 MED24 MED25 MED26 MED28 MED29 MED31 MED4 MED6 MED9 MEN1 MGMT MLH1 MMS19 MORF4L2 MRE11 MSH2 MSH6 MTA1 MTA2 MTOR MYB MYBBP1A MYC MYH9 MYOD1 NAA38 NAP1L1 NBN NCBP1 NCOA1 NCOA2 NCOA3 NCOA6 NCOR1 NCOR2 NEDD4 NEDD4L NEDD8 NFE2L2 NFKB1 NFKBIA NLK NOLC1 NONO NOP2 NOP56 NOP58 NOS2 NOTCH1 NPLOC4 NPM1 NR0B2 NR1H2 NR3C1 NR4A1 NRF1 NRIP1 NSD2 NSUN2 NUB1 NUCLEOLIN NUDT21 NUMA1 NUP153 NUP214 NUP98 NXF1 OGT PA2G4 PABPC1 PABPC4 PARK7 PARP1 PAXIP1 PCBD1 PCBP1 PCBP2 PCNA PELP1 PGR PHB1 PHB2 PHKG2 PIAS1 PIAS2 PIAS3 PIAS4 PIN1 PKM PLK1 PLSCR1 PML PMS1 PMS2 POLD1 POLR2A POLR2B POLR2C POLR2E POLR2G POLR2H POT1 POU2F1 POU5F1 PPARG PPARGC1A PPIA PPM1G PPP1CA PPP1CB PPP1CC PPP2CA PPP2CB PPP2R1A PPP5C PRDX1 PRKAA1 PRKCA PRKCZ PRKDC PRKN PRMT1 PRMT5 PRMT6 PRNP PRPF19 PRPF3 PRPF31 PRPF4 PRPF40A PRPF6 PRPF8 PSMA1 PSMA2 PSMA3 PSMA4 PSMA5 PSMA6 PSMA7 PSMB1 PSMB2 PSMB3 PSMB4 PSMB5 PSMB6 PSMB7 PSMC1 PSMC2 PSMC3 PSMC4 PSMC5 PSMC6 PSMD1 PSMD10 PSMD11 PSMD12 PSMD13 PSMD14 PSMD2 PSMD3 PSMD4 PSMD6 PSMD7 PSMD8 PSME3 PTBP1 PTEN PTGES3 PTPN11 PUF60 QKI RACK1 RAD21 RAD23A RAD23B RAD50 RAD51 RAE1 RAF1 RAN RANBP2 RANBP9 RANGAP1 RARA RB1 RBBP4 RBBP5 RBBP7 RBL1 RBL2 RBM10 RBM14 RBM25 RBM39 RBM4 RBM8A RBMX RBX1 RCC1 RCOR1 RELA RELB RFC1 RFC4 RING1 RNF11 RNF2 RNF20 RNPS1 RPA1 RPA2 RPL13 RPL14 RPL17 RPL18 RPL19 RPL21 RPL24 RPL31 RPL37A RPL6 RPL7 RPL7A RPS11 RPS14 RPS15A RPS16 RPS20 RPS23 RPS26 RPS27 RPS27L RPS4X RPS5 RPS7 RPS8 RRP1B RRS1 RSL1D1 RUNX1 RUNX2 RUVBL1 RUVBL2 RXRA S100A9 SAFB SAP18 SART1 SART3 SERBP1 SET SETDB1 SF1 SF3A1 SF3A2 SF3A3 SF3B1 SF3B2 SF3B3 SF3B4 SFN SFPQ SIAH1 SIAH2 SIN3A SIN3B SIRT1 SIRT2 SIRT7 SKI SKIL SKP1 SKP2 SMAD1 SMAD2 SMAD3 SMAD4 SMAD5 SMAD7 SMAD9 SMARCA2 SMARCA4 SMARCA5 SMARCAD1 SMARCB1 SMARCC1 SMARCC2 SMARCD1 SMARCE1 SMC1A SMC3 SMN1 SMURF1 SMURF2 SNCA SND1 SNRNP200 SNRNP70 SNRPA SNRPA1 SNRPB SNRPC SNRPD1 SNRPD2 SNRPD3 SNRPE SNRPF SNU13 SNW1 SON SOX2 SP1 SPI1 SPTBN1 SQSTM1 SRA1 SRC SREBF1 SREBF2 SREK1 SRF SRPK1 SRPK2 SRRM1 SRRM2 SRSF1 SRSF10 SRSF11 SRSF2 SRSF3 SRSF4 SRSF5 SRSF7 SRSF9 SSB SSRP1 STAT1 STAT3 STAT6 STUB1 SUMO1 SUMO2 SUMO3 SUMO4 SUPT16H SUPT5H SUV39H1 SUZ12 SVIL SYNCRIP TADA2A TAF1 TAF10 TAF15 TAF6 TAF9 TAL1 TARDBP TBP TCEA1 TCERG1 TCF3 TERF1 TERF2 TERF2IP TERT TFAP4 THRA THRAP3 THRB TINF2 TLE1 TNFRSF1A TOP1 TOP2A TOP2B TOPBP1 TOPORS TP53 TP53BP1 TP53RK TP63 TP73 TPR TRA2A TRA2B TRAF6 TRIM21 TRIM24 TRIM27 TRIM28 TRIM33 TRIM55 TRRAP TSG101 TSR1 TUBB TXN U2AF1 U2AF2 UBB UBC UBD UBE2C UBE2D1 UBE2D2 UBE2D3 UBE2E1 UBE2E3 UBE2I UBE2L3 UBE2N UBE3A UBE4B UBL4A UBQLN1 UBQLN4 UBR5 UBTF UBXN1 UCHL5 UHRF2 UIMC1 UPF1 UPF2 USF1 USP11 USP15 USP2 USP21 USP39 USP4 USP7 UTP14A VCP VDR VHL WBP4 WDR48 WDR5 WDR77 WRN WWP1 XIAP XPO1 XRCC5 XRCC6 YAP1 YBX1 YBX3 YWHAB YWHAG YWHAQ YWHAZ YY1 ZBTB16 ZHX1 ZWINT

Column: pone.0130743.s007.xls-Top_5-Unnamed_1
Genes (810): ABCF1 ACD ACIN1 ACTL6A ACTN1 ACTN4 ADRB2 ADRM1 AHR AICDA AIRE ALYREF ANAPC1 ANAPC4 ANAPC5 ANAPC7 ANP32A ANXA1 APBB1 APEX1 AR ARID1A ARIH2 ARNT ASF1A ASH2L ATF2 ATF3 ATF4 ATM ATN1 ATR ATXN1 ATXN1L ATXN2L ATXN3 ATXN7 BABAM2 BACH1 BAG1 BANF1 BAP1 BARD1 BAZ1B BCAS2 BCL3 BCL6 BCLAF1 BLM BMI1 BRCA1 BRCA2 BRCC3 BRD4 BUB3 CACNA1A CALCOCO2 CALR CAMK1 CAND1 CARM1 CBX1 CBX2 CBX3 CBX4 CBX5 CBX6 CBX8 CCAR2 CCDC85B CCNA1 CCNA2 CCND1 CCND3 CCNE1 CCNH CCNT1 CD2AP CD2BP2 CDC16 CDC23 CDC34 CDC5L CDC6 CDC73 CDK6 CDK7 CDK8 CDK9 CDT1 CEBPB CEBPE CENPA CFL1 CHAF1A CHD3 CHD4 CHEK1 CHEK2 CHFR CIRBP CLK2 CLK3 CLN3 CNBP COIL COMMD1 COP1 COPS2 COPS3 COPS4 COPS5 COPS6 COPS7A COPS8 CPSF1 CPSF2 CPSF6 CREB1 CREBBP CSE1L CSTF2 CTBP1 CTBP2 CTCF CTDP1 CTNNBL1 CUL3 CUL4B DAB2 DAXX DAZAP2 DCAF1 DCAF7 DDB1 DDB2 DDIT3 DDX1 DDX17 DDX20 DDX21 DDX24 DDX3X DDX5 DEK DHX15 DHX9 DKC1 DMAP1 DNAJB1 DNAJB11 DNMT1 DNMT3A DNMT3B DPF2 DTL DYRK1B DYRK2 E2F1 E2F4 EBNA1BP2 ECPAS EED EEF1A2 EFTUD2 EGFR EHMT2 EIF6 ELL ELOB ELOC ELP1 EMD EP300 EPAS1 ERBB2 ERBIN ERCC3 ERCC6 ERCC8 ERG ESR1 ESR2 ESRRA ETS1 EWSR1 EXOSC10 EXOSC4 EZH2 FANCA FANCD2 FASLG FBL FBXO25 FBXW7 FEN1 FHL2 FKBP3 FKBP4 FOS FOXO1 FOXO3 FTSJ3 FUBP1 FUS GADD45A GADD45G GATA1 GEMIN4 GFI1B GNL3 GPS1 GRK5 GTF2A1 GTF2B GTF2E1 GTF2F1 GTF2F2 GTF2H1 GTF2I GTF3C1 GTF3C4 H1-1 H1-10 H1-2 H1-5 H2AC20 H2AX H2AZ1 H2BC21 H3-3A H3-4 H3C1 H3C14 H3C6 H4C1 H4C14 H4C16 HCFC1 HDAC11 HDAC2 HDAC3 HDAC7 HDAC9 HDGF HDLBP HECW2 HIPK2 HMGA1 HMGB1 HNF4A HNRNPA0 HNRNPA1 HNRNPA2B1 HNRNPA3 HNRNPAB HNRNPC HNRNPDL HNRNPF HNRNPH1 HNRNPH2 HNRNPH3 HNRNPK HNRNPL HNRNPM HNRNPR HNRNPU HNRNPUL1 HP1BP3 HSF1 HSPA2 HSPA4 HSPA5 HSPA9 HSPH1 HUWE1 IGF2BP3 IK IKZF1 ILF2 ILF3 ING1 ING2 INTS1 INTS3 INTS5 INTS6 IPO5 IQGAP1 JMJD6 JUNB KAT2A KAT2B KDM1A KDM5B KEAP1 KHDRBS1 KHDRBS2 KHSRP KMT2A KPNA1 KPNA2 KPNA3 KPNB1 KRT18 KRT8 LARP7 LEF1 LIG4 LMNA LMNB1 LMO2 LRPPRC LSM2 LSM4 LUC7L2 LUC7L3 LYAR MACROH2A1 MAD2L1 MAGEA11 MAPK10 MAPK6 MATR3 MAX MBD3 MCM2 MCM3 MCM4 MCM5 MCM6 MCM7 MCRS1 MDC1 MDFI MDM4 MECP2 MED1 MED10 MED12 MED13 MED14 MED15 MED16 MED17 MED18 MED19 MED21 MED23 MED24 MED25 MED26 MED28 MED29 MED30 MED31 MED4 MED6 MED7 MED8 MED9 MEF2D MEN1 MGMT MKI67 MLH1 MMS19 MNAT1 MORF4L2 MPG MRE11 MSH2 MSH6 MSN MTA1 MTA2 MTA3 MTREX MYB MYBBP1A MYC MYOD1 NAA38 NAP1L1 NBN NCBP1 NCOA1 NCOA2 NCOA3 NCOA6 NCOR1 NCOR2 NEDD8 NEK6 NELFB NFE2L2 NFIA NFX1 NFYA NFYC NIFK NLK NMI NOLC1 NONO NOP2 NOP56 NOP58 NPLOC4 NR0B2 NR1H2 NR1H4 NR2C1 NR3C1 NR4A1 NRF1 NRIP1 NSD2 NSFL1C NSUN2 NUB1 NUCLEOLIN NUDT21 NUMA1 NUP153 NUP62 NUP93 NXF1 OGT PA2G4 PABPC4 PAF1 PARK7 PARP1 PAXIP1 PBRM1 PCBD1 PCBP1 PCBP2 PCGF2 PCNA PDS5A PELP1 PGR PHB1 PHB2 PHC2 PHF8 PIAS1 PIAS2 PIAS3 PIAS4 PIN1 PLRG1 PLSCR1 PMS1 PMS2 PNKP PNN POLA1 POLD1 POLR1A POLR1C POLR2A POLR2B POLR2C POLR2D POLR2E POLR2G POLR2H POLR2J POP1 POT1 POU2F1 POU5F1 PPARA PPARD PPARG PPARGC1A PPIA PPM1G PPP1CB PPP1R12A PPP4C PPP6R3 PRAME PRKCB PRKDC PRMT1 PRMT5 PRMT6 PRNP PRP4K PRPF19 PRPF3 PRPF31 PRPF4 PRPF40A PRPF6 PRPF8 PSEN1 PSIP1 PTBP1 PTPA PUF60 PYM1 QKI RACK1 RAD18 RAD23A RAD23B RAD50 RAD51 RAD52 RAE1 RALY RANBP2 RANGAP1 RARA RASSF1 RB1 RBBP4 RBBP5 RBBP6 RBBP7 RBBP8 RBL1 RBL2 RBM10 RBM14 RBM25 RBM39 RBM4 RBM8A RBMX RBPJ RBPMS RCC1 RCHY1 RCOR1 RECQL5 REL RELB RFC1 RFC2 RFC4 RING1 RNF11 RNF111 RNF2 RNF20 RNF4 RNF40 RNF8 RNPS1 RPA1 RPA2 RPA3 RPAP1 RPAP2 RPS27L RPS6KA5 RRP1B RRS1 RSL1D1 RUNX1 RUNX1T1 RUNX2 RUVBL1 RUVBL2 RXRA RYBP S100A9 SAFB SAP130 SAP18 SAP30 SAP30BP SART1 SART3 SERBP1 SETDB1 SF1 SF3A1 SF3A2 SF3A3 SF3B1 SF3B2 SF3B3 SF3B4 SFPQ SIAH1 SIAH2 SIN3A SIN3B SIRT1 SIRT2 SIRT7 SKI SKIL SKP2 SMAD1 SMAD5 SMAD7 SMAD9 SMARCA2 SMARCA4 SMARCA5 SMARCAD1 SMARCB1 SMARCC1 SMARCC2 SMARCD1 SMARCE1 SMC1A SMC3 SMU1 SND1 SNRNP200 SNRNP40 SNRNP70 SNRPA SNRPA1 SNRPB SNRPB2 SNRPC SNRPD1 SNU13 SNW1 SOD1 SON SP1 SP3 SPI1 SRA1 SREBF1 SREBF2 SREK1 SRF SRPK1 SRPK2 SRRM1 SRRM2 SRRT SRSF1 SRSF10 SRSF11 SRSF2 SRSF3 SRSF4 SRSF5 SRSF6 SRSF7 SRSF9 SSB SSRP1 STAT5A STAT6 STIP1 SUB1 SUMO1 SUMO2 SUMO3 SUMO4 SUPT16H SUPT3H SUPT5H SUV39H1 SUZ12 SVIL SYNCRIP TADA2A TADA3 TAF1 TAF10 TAF15 TAF4 TAF5 TAF6 TAF7 TAF9 TAL1 TARDBP TBL1X TBL1XR1 TBP TCEA1 TCERG1 TCF3 TCF4 TCOF1 TDG TERF1 TERF2 TERF2IP TERT TFAP2A TFAP4 THOC6 THRA THRAP3 THRB TIMM50 TINF2 TLE1 TMPO TNFRSF1A TNPO1 TOLLIP TOP1 TOP2A TOP2B TOPBP1 TOPORS TP53BP1 TP53RK TP73 TPR TRA2A TRA2B TRIM21 TRIM23 TRIM24 TRIM25 TRIM27 TRIM28 TRIM32 TRIM33 TRIM5 TRIM55 TRIM63 TRIM8 TRIP13 TRIP4 TRIP6 TRRAP TSC22D1 TSG101 TSR1 TTN TXNL1 U2AF1 U2AF2 UBA2 UBASH3B UBB UBD UBE2A UBE2B UBE2E1 UBE2E3 UBE2I UBE2L3 UBE2S UBE2W UBE4B UBQLN1 UBQLN2 UBQLN4 UBR5 UBTF UBXN1 UCHL1 UCHL3 UFM1 UHRF1 UHRF2 UIMC1 USF1 USP11 USP15 USP2 USP21 USP22 USP39 USP4 UTP14A VDR WBP4 WDR48 WDR5 WDR77 WDR82 WRN WWOX WWP1 WWP2 XAB2 XPC XPO5 XPO7 XRCC1 XRCC5 XRCC6 XRN2 YBX1 YBX3 YY1 ZBTB16 ZC3H18 ZCCHC8 ZHX1 ZMYM2 ZNF24 ZNF326 ZNF512B ZPR1 ZRANB2 ZSCAN1 ZWINT
